Paper: PMC12261874
Source: Rummagene, which extracts columns of genes from supplementary tables. Genes are given as human symbols even where the study used another organism, and not in the table's order.

Column: ALL-80-1899-s001.docx-7-Biomolecules_1
Genes (17): CCL13 CCL19 CCL4 CCL7 CCL8 CSF1 CSF3 CXCL10 CXCL11 CXCL9 EGF FLT3LG IL17C IL18 IL7 MBTPS1 TNFSF12
